Gene lists read by software from the paper's tables and supplementary files (Rummagene). Names were converted to human gene symbols, whatever the organism studied; row order is not kept.

Genes (6): CCND3 CDKN1A NAP1L1 RNF44 VEGFA ZFP36
Column: 41467_2020_17655_MOESM5_ESM.xlsx-Fig_2b-Endogenous_control_gene

Paper: PMC7414116
